Paper: PMC8971392
Gene lists read by software from the paper's tables and supplementary files (Rummagene). Names were converted to human gene symbols, whatever the organism studied; row order is not kept.

Column: 41398_2022_1905_MOESM4_ESM.xlsx-Basal_conditions-Table_S3_Top_differentially_expressed_genes_FDR-corrected_P-value_0_01_absolute_log2FC_2_identified_in_monocytes_under_basal_conditions
Caption: stimulated conditions, with their corresponding FC and FDR-corrected p-values, is shown in Supplementary Table **S3**  Supplementary Table S3
Genes (254): ACOT13 ACTB ACTG1 ACTR3 ALDOA ANP32B ANPEP ANXA11 ANXA2 ANXA5 APLP2 ARAP1 ARF1 ARHGDIA ARHGDIB ARL6IP5 ARPC2 ASAP1 ATF4 ATF5 ATP5F1E ATP5ME ATP6AP2 ATP6V0B ATP6V0C ATP6V0E1 ATP6V1B2 AURKAIP1 BANP BNIP3L BOLA2 BPTF C3 CALR CAPG CAPNS1 CCNH CD44 CD53 CD63 CD68 CD74 CD81 CFHR4 CFL1 CLIC1 CLPTM1L CORO1A COX6B1 COX7C COX8A COXFA4L3 CSF1R CSTB CTBP1 CTSB CTSD CTSS CYBA CYBB CYP1B1 CYP27A1 DAD1 DDX24 DDX39B DNAJC7 DNMT1 DPYSL2 DRAM2 DYNLL1 EDARADD EEF1B2 EEF1G EEF2 EIF3E EIF4G2 EIF4H EIF5A EMP3 ENO1 EPB41L3 FBP1 FCER1G FCGR2A FCN1 FLNA FTH1 FTL FUCA1 FYN GDI1 GNAI2 GNAS GNG10 GNG5 GPI GPNMB GPX4 GRN HBB HCK HEXB HK2 HLA-C HLA-DMA HLA-DMB HLA-DQA1 HLA-DRA HLA-DRB1 HLA-DRB3 HLA-E HNRNPA2B1 HNRNPL HSP90AB1 HVCN1 IER3 IFI30 IGBP1 IL18BP IL1B IL2RG IL4I1 INSIG1 ITGB2 KDM6B LAPTM5 LCP1 LDHA LEPROT LGALS3 LGALS8 LIMS1 LIPA LSP1 LTA4H LYN LYZ MACROH2A1 MAGEF1 MBNL1 MDH1 METTL9 MMP9 MOB1A MPP1 MREG MSN MYH9 MYO1F NBPF10 NCF2 NDRG1 NDUFA1 NDUFS5 NDUFS6 NFE2L2 NOP10 NTAN1 OAZ1 OLR1 OR11H1 OR4A15 OR4K1 OR5D14 OR5V1 OR8G1 OS9 P4HB PABPC1 PARK7 PEA15 PFDN5 PFN1 PGD PIK3R5 PKM PLA2G7 PLIN2 PPIB PRDX1 PRKCD PRORP PSAP PSMA7 PSMB1 PSMB3 PSMC5 PSMG2 PSTPIP2 PUF60 RAB10 RAB7A RAC2 RACK1 RAD23A RASGEF1B RBM6 RGCC RHOA RHOQ RNASEK RNF130 RPL13 RPL14 RPL27 RPL35 RPL7A RPL8 RPLP1 RPS11 RPS21 RPS3 RPS5 RPS8 SAMHD1 SDCBP SDHB SEC61B SF3B5 SH3BGRL SH3BGRL3 SLC25A6 SLC26A11 SLIRP SMAP2 SPG21 SQOR SQSTM1 SRC SSX2 STAB1 TALDO1 TCIRG1 THBS1 TLN1 TMBIM6 TMEM123 TMEM179B TMSB10 TNS3 TPI1 TRIR TUBA1A TUBA1B TUBA1C TXN UBB UBL5 UBR4 UFC1 UTP3 UXT VIM ZFAND6

Column: 41398_2022_1905_MOESM4_ESM.xlsx-LPS_stimulation-Table_S3_Top_differentially_expressed_genes_FDR-corrected_P-value_0_01_absolute_log2FC_2_identified_in_monocytes_after_LPS_treatment
Caption: stimulated conditions, with their corresponding FC and FDR-corrected p-values, is shown in Supplementary Table **S3**  Supplementary Table S3
Genes (137): ACTB ACTG1 ACTR3 ADA ADAR ALDOA ANPEP ANXA2 ANXA5 AQP9 ARL8B ASAP1 ATP13A3 ATP6V0B ATP6V0E1 BIRC3 BNIP3L C3 CAPG CCL20 CCL22 CCL3 CCL3L1 CCL4 CD44 CD58 CD83 CFLAR CHST2 CKB CLDND1 COXFA4L3 CREG1 CSTB CTBP1 CTSB CTSH CTSL CXCL1 CXCL2 CXCL3 CXCL8 CYBA CYP1B1 DDX60L DNAJC7 DUSP5 EDARADD EIF4G2 EMP3 ENO1 EPB41L3 FCER1G FCGR2A FLNA FNBP1 GCH1 GOLGA6D GPX4 HBB HCK HLA-C HLA-E HNRNPA2B1 ID2 IDO1 IER3 IFI30 IL12B IL1A IL1B IL1RN IL2RA IL2RG IL36G ILK INHBA INSIG1 IRAK2 ITGA1 KDM6B LAMP3 LCP1 LDHA LGALS3 LGALS8 LYN MACROH2A1 MAP3K8 MARCKS MMADHC MSN MYH9 NOP10 NPTN OGFRL1 PABPC1 PARK7 PFN1 PIK3AP1 PILRA PKM PLA2G7 PRDX1 PRORP PSAP PTGS2 RAB10 RAC2 RAP1B RNASEK SEC61B SERPINA1 SERPINB1 SERPINB2 SERPINB6 SERPINB9 SGPP2 SH3BP5 SLC43A3 SOD2 SPPL2A SQOR SQSTM1 SRC TFPI2 THBS1 TMEM123 TPI1 TRAF1 TUBA1A TUBA1C TXN UFC1 UQCR10 UXT VIM
